Paper: PMC10321602
Gene lists read by software from the paper's tables and supplementary files (Rummagene). Names were converted to human gene symbols, whatever the organism studied; row order is not kept.

Column: DataSheet1.pdf-3-ZBED9
Caption: Click here for additional data file
Genes (13): HLA-B HLA-C HLA-DOA HLA-DRA HLA-DRB5 LY6G5B MAS1L MICB MUC22 NOTCH4 RPP21 SMIM40 ZNF311

Column: DataSheet1.pdf-7-Unnamed_2
Caption: Click here for additional data file
Genes (6): FLOT1 HLA-C KIFC1 MUC22 RPP21 ZNF311

Column: DataSheet1.pdf-8-Unnamed_0
Caption: Click here for additional data file
Genes (5): HLA-DOB MAS1L MSH5 MUC22 TRIM26

Column: DataSheet1.pdf-8-HLA-DRB1_HLA-
Caption: Click here for additional data file
Genes (8): C6orf15 HLA-DOB HLA-DQB2 MAS1L MUC22 NEU1 PSORS1C2 TRIM26

Column: DataSheet1.pdf-11-LY6G5C
Caption: Click here for additional data file
Genes (5): ABHD16A ATF6B DDAH2 HLA-DRB5 LY6G5B

Column: DataSheet1.pdf-41-HLA-DPB2
Caption: Click here for additional data file
Genes (6): BRD2 BTNL2 DAXX HLA-DOB MSH5 RPP21

Column: DataSheet1.pdf-42-Unnamed_2
Caption: Click here for additional data file
Genes (6): HLA-C HLA-DOB KIFC1 MAS1L MUC22 ZNF311

Column: fgene-14-1173676.pdf-5-Unnamed_2
Genes (21): BTNL2 CFB HLA-A HLA-B HLA-C HLA-DMA HLA-DOA HLA-DOB HLA-DPA1 HLA-DPB1 HLA-DRB5 KIFC1 LY6G5B MAS1L MICA MICB MUC22 NOTCH4 RPP21 SCAND3 SMIM40
